Source: Rummagene, which extracts columns of genes from supplementary tables. Genes are given as human symbols even where the study used another organism, and not in the table's order.

Genes (26): ARID1A BRAF CCND1 CCNE1 CDKN1A CDKN2A CDKN2B CREBBP E2F3 EP300 ERBB2 ERBB3 FGFR3 HRAS KDM6A KRAS MDM2 NF1 PIK3CA PTEN RAF1 SMARCA4 STAG2 TP53 TSC1 TSC2
Column: v1.xml-Table_1-Unnamed_0

Paper: PMC4823991
